Source: Rummagene, which extracts columns of genes from supplementary tables. Genes are given as human symbols even where the study used another organism, and not in the table's order.

Genes (1207): AAMDC, AANAT, AARS2, AATF, ABCD2, ABRAXAS2, ABTB1, ACAA1, ACAD9, ACBD6, ACE, ACOT9, ACTA1, ACTG2, ADAM12, ADCY9, ADGRG6, ADIRF, ADPGK, ADPRH, ADPRS, ADRM1, ADSL, AGRN, AHCYL1, AIP, AKAP19, AKAP8L, AKR1B1, AKR1B10, AKR1D1, AKR1E2, AKT1, ALAS1, ALDH3A2, ALDOC, ALG11, ALKBH3, ALLC, ALPL, AMBP, AMH, AMN, AMT, ANGEL1, ANGEL2, ANKRD40, ANKRD44, ANKRD52, ANXA6, AP2M1, APEX1, API5, APOB, APP, ARG2, ARHGAP26, ARHGDIB, ARID5B, ARL6IP5, ARL8A, ARNT, ARPC4, ARPC5, ARRDC1, ARSG, ASB12, ASB8, ASIP, ASS1, ASXL2, ASZ1, ATE1, ATG4B, ATP13A4, ATP1A1, ATP1B4, ATP5MF, ATP6AP2, ATP6V0A2, ATP6V0E1, ATP6V1E1, ATP6V1G1, AURKAIP1, AVPR1B, AXIN2, AZIN1, AZIN2, B3GAT2, BAHD1, BAIAP2L1, BAK1, BAMBI, BAP1, BARX1, BARX2, BCL6, BCO1, BCS1L, BEST3, BEST4, BGLAP, BHLHE40, BLM, BLOC1S5, BMP3, BMP4, BORA, BPIFB2, BPIFB3, BRAF, BRD7, BRINP1, BRPF1, BRS3, BSG, BTK, BTN1A1, BUB3, BUD23, C12orf75, C3, C8B, CAB39L, CACFD1, CACNA2D1, CACNG3, CALM2, CAMK2A, CARNS1, CASP14, CASQ2, CAV3, CAVIN1, CBL, CBLN2, CBLN3, CBX1, CBY2, CCDC12, CCDC167, CCDC43, CCDC61, CCK, CCKBR, CCL4, CCN1, CCND1, CCR7, CCSER2, CCT8, CD14, CD4, CD40, CD80, CD8A, CDC25A, CDC27, CDC37, CDC40, CDH11, CDH5, CDHR1, CDIP1, CDK1, CDK5, CDK5RAP3, CDK9, CDKN1A, CDKN3, CEBPA, CEBPG, CEBPZ, CENPO, CEP19, CFAP107, CHAC1, CHD7, CHEK1, CHMP1A, CHMP1B, CHMP4B, CHMP6, CHPT1, CHRNA1, CHRNA10, CHRNA7, CHRNB2, CHRND, CHTF8, CIB4, CIDEC, CINP, CISD1, CISH, CITED2, CITED4, CLCN7, CLDN10, CLINT1, CLN8, CMKLR1, CNEP1R1, CNGA3, CNN2, CNOT8, CNPPD1, COA5, COCH, COG7, COL5A1, COL9A2, COLEC11, COMMD5, COMMD8, COPS2, COQ7, CORO1C, COX10, COX17, COX7A2L, CPQ, CPS1, CRHR1, CRIM1, CRIP1, CRYBA1, CRYBA2, CRYBA4, CRYBB2, CRYGN, CSF1R, CSF2, CSF3, CSF3R, CSNK1A1, CSNK2A2, CSPG5, CSRP2, CST7, CTAGE1, CTBP1, CTCF, CTDSPL2, CUEDC2, CUX1, CXCL12, CYP11A1, CYP46A1, CYTH1, DAB1, DACT1, DAD1, DAP, DAZAP1, DBX2, DCAF13, DCTN1, DCUN1D1, DDB1, DDOST, DDX1, DEK, DENND10, DENND6A, DEPDC1, DEPDC7, DEXI, DFFB, DGCR6, DHRS4, DHX58, DIAPH2, DISP3, DKC1, DLL1, DLX3, DMAC2L, DMD, DNAAF11, DNAJC24, DNAL4, DNASE1L3, DNMT3A, DNMT3B, DOHH, DPH1, DPYS, DPYSL3, DPYSL4, DRC4, DRD2, DRD4, DYNLRB2, DYRK2, EBF1, ECE1, EDA2R, EDC3, EDN2, EDNRB, EEF1A2, EEF2KMT, EFHD1, EFNA2, EFNB1, EGFL7, EHMT1, EIF2B3, EIF5, EIPR1, ELAVL4, ELK3, ELL, ELP6, ENO1, ENPP2, ENPP4, EPB41, EPB42, EPCAM, EPHA5, ERBB4, ERLIN1, ERN1, ERN2, ESF1, ETS1, EWSR1, EXOC2, EXOC4, EXOC5, EXOC7, EXOSC2, EYA2, EYA4, EZR, FABP1, FABP3, FAM20B, FAM76A, FANCA, FANCI, FARSB, FAT3, FBF1, FBLN1, FBLN7, FBXL8, FBXO22, FBXO32, FBXW11, FBXW5, FETUB, FGF13, FGF14, FGF18, FGFR1, FGFR1OP2, FGFR3, FGL2, FGR, FHOD1, FIG4, FKBP1B, FKBP3, FLNB, FLT4, FNDC3B, FNDC5, FNIP1, FOSL2, FOXA2, FOXC2, FOXJ1, FOXK2, FOXP1, FPGT, FSCN1, FTH1, FTSJ3, FUT8, FXYD6, FYTTD1, FZD2, FZD4, FZD6, FZD9, FZR1, G0S2, G3BP1, GABPA, GABRG2, GABRQ, GAL3ST2, GAP43, GAPVD1, GAS2L3, GATA2, GATA4, GATA5, GATAD2A, GATD3, GBX1, GDF5, GFOD2, GGNBP2, GINM1, GIP, GIT1, GJA4, GJA5, GJB1, GJC2, GLOD4, GLRX3, GLYR1, GMPPB, GMPS, GNA11, GNAI2, GNAO1, GNB1L, GNG2, GNGT2, GNLY, GNRHR, GOLM2, GORASP1, GORASP2, GOSR1, GOT2, GPAT3, GPATCH2, GPC1, GPER1, GPM6B, GPR137B, GPR158, GPR174, GPR39, GPX7, GRB10, GRB2, GRIA4, GRIFIN, GRIN1, GRPR, GSN, GSTM2, GSTZ1, GTF2A2, GTF3C3, H3-3B, HABP2, HACL1, HADHA, HAND1, HARS1, HBZ, HCLS1, HCRT, HDAC1, HDAC11, HDAC3, HDAC4, HEATR3, HIC1, HIF1A, HIP1R, HMBOX1, HMCES, HNF1A, HNF4A, HNRNPA1, HNRNPAB, HNRNPR, HPS1, HS6ST1, HSD11B1L, HSP90AB1, HSPA2, HSPA9, HSPB1, HSPE1, HYDIN, HYI, HYKK, ID3, IFRD1, IFT140, IFT25, IGF1R, IGFBP2, IGFBP4, IGLL1, IGSF11, IHH, IKZF5, IL10, IL10RA, IL12A, IL17RA, IL1B, IL1R1, IL2RG, IL5RA, ILK, INCENP, ING3, INHA, INSYN1, IPO13, IQCC, IRF7, IRX4, ISLR2, ITM2B, ITPA, JAK3, JMJD1C, JMJD7, KCNA3, KCNAB1, KCNH6, KCNIP2, KCNJ2, KCNMB1, KCNT1, KCTD7, KDM5B, KIF18B, KIF23, KIF3A, KIZ, KLF2, KLF7, KPNA3, KPNA6, KRR1, KRT14, KRT17, KRT222, KRT5, KY, LAMA1, LAMB2, LBX1, LBX2, LCMT1, LCP1, LDB1, LDLRAD4, LEAP2, LEPR, LGALS3, LHCGR, LHX2, LHX3, LHX9, LIG3, LIMK1, LIMK2, LIN28B, LMO4, LMX1A, LPAR3, LPAR4, LPP, LRRC59, LRRN1, LSAMP, LSG1, LSS, LUC7L3, LYRM2, MAB21L2, MACO1, MAEA, MAF, MAFB, MAFK, MAGI3, MAP1LC3B, MAP2K2, MAP2K3, MAP3K14, MAPDA, MAPK11, MAPK4, MAPK9, MAPT, MASP1, MATR3, MB, MBNL1, MBNL2, MBNL3, MBOAT4, MBP, MCAM, MDGA1, MEAF6, MED20, MED27, MEIS1, MEP1A, MESP1, METTL2B, MIB2, MICAL1, MID1, MIER1, MKRN3, MMADHC, MMD, MME, MMP13, MMP2, MMP9, MORF4L2, MORN4, MOSPD2, MOV10, MPPE1, MPPED2, MPZL3, MRM2, MRPL28, MRPL34, MRPL37, MRPL44, MRPL45, MRPL53, MSANTD2, MSRB1, MST1, MST1R, MTF1, MTHFD1, MTHFD2, MTIF3, MUSTN1, MVP, MXI1, MYBL2, MYH10, MYH11, MYH7, MYH7B, MYH9, MYL2, MYL9, MYMK, MYOCD, MYOG, NANP, NCKAP1L, NDEL1, NDFIP2, NDUFA10, NDUFA8, NDUFAF5, NDUFAF8, NDUFB6, NEBL, NECAP2, NEIL1, NELL2, NEUROD4, NEUROG2, NFASC, NFIA, NFRKB, NGEF, NHERF1, NHLRC2, NIBAN1, NICOL1, NINJ1, NKIRAS2, NKX2-3, NKX6-2, NLGN3, NME3, NME4, NMNAT3, NMUR1, NOC2L, NOCT, NOG, NONO, NOP56, NOTCH1, NOTCH2, NOX1, NOX5, NPBWR2, NPC2, NPFFR1, NPM1, NPRL2, NPY, NR1D2, NR2C1, NR2F2, NR3C2, NR5A2, NRBF2, NRBP1, NRG4, NRGN, NRP2, NRTN, NRXN1, NSG2, NSUN2, NT5C3B, NTM, NTN1, NTN3, NUCKS1, NUDC, NUMA1, NUP58, NXT2, OAF, OAZ1, OCLN, OGDH, OLFM1, OLIG2, OPA1, OPCML, OPN1SW, OPN5, OPRL1, OPTC, OR6B1, ORAI3, OST4, P2RX1, P2RX5, P2RY1, P2RY6, P4HA1, P4HA2, PAIP2B, PAK1, PAN2, PARD3, PARD6B, PARS2, PAX3, PAX9, PBX3, PCDHGC3, PCGF5, PCK1, PCYT2, PDCD2, PDE4B, PDGFA, PDGFB, PDSS1, PDZD11, PEBP1, PEMT, PEX11G, PGA5, PGLS, PGP, PGS1, PHEX, PHLDA2, PID1, PIK3CB, PIK3CD, PIP4K2A, PIP5K1C, PITPNB, PITX1, PLA2G2E, PLCB4, PLCZ1, PLD5, PLEKHB2, PLEKHF2, PLIN1, PLIN4, PLPP3, PLS3, PMEPA1, PMP22, PMPCA, PMS1, PNISR, PNRC1, POFUT1, POLD3, POLR1F, POLR2C, POLR2H, POLR3B, POMGNT2, POMT1, POR, POU2AF1, POU3F1, PPARD, PPARGC1A, PPDPF, PPIB, PPP1R16B, PPP2R2D, PPP4R2, PPT1, PRC1, PREB, PRKAR1A, PRKRIP1, PRL, PRMT7, PRNP, PRPH2, PRR5, PRRG4, PSAP, PSMA7, PSMC1, PSMC5, PSMC6, PSMD4, PSMF1, PSMG3, PTBP1, PTCHD4, PTGDS, PTGER3, PTGES, PTGFR, PTK7, PTPA, PTPRU, PUF60, PUM1, PYGL, QSER1, QSOX1, QTRT2, RAB11A, RAB11B, RAB33B, RAB3IL1, RAB40C, RAB8A, RABL2A, RAD18, RAD52, RAE1, RALGAPB, RAP1GAP2, RAP2C, RARA, RARB, RARRES2, RASA2, RASA4B, RASGEF1C, RASL10A, RASSF5, RAX2, RBBP4, RBM12B, RBM19, RBM3, RBM7, RBMS1, REG4, REXO2, REXO5, RFC2, RFC3, RFTN2, RGMA, RGS16, RGS3, RGS6, RHCG, RHO, RHOB, RHOT1, RHOT2, RLIM, RMI2, RNF103, RNF11, RNF111, RNF113B, RNF126, RNF34, RNF4, RNF7, ROMO1, RORA, ROS1, RPA1, RPA2, RPIA, RPL13, RPL15, RPL19, RPL22, RPL22L1, RPL27A, RPL29, RPL38, RPN2, RPRD1B, RPS10, RPS11, RPS15, RPS28, RPS3, RPS4Y1, RPS6KA1, RREB1, RRM1, RRN3, RSAD2, RSPO1, RSU1, RTF2, RUNX2, S100A1, SALL4, SAMD11, SARNP, SARS1, SASH3, SATB2, SBDS, SBF2, SCN4A, SCP2, SCRT2, SCTR, SCX, SCYL3, SDC3, SDC4, SDHAF2, SDK2, SDR16C5, SDR42E2, SELENOK, SELENOS, SEMA3F, SENP8, SEPTIN8, SEPTIN9, SERPINE2, SERPINH1, SETD4, SF3A1, SFN, SGCB, SGMS1, SGTA, SHOC2, SHOX, SIPA1L1, SIRPA, SIRT2, SIRT6, SKP1, SLAMF8, SLC11A1, SLC16A1, SLC16A8, SLC22A4, SLC25A13, SLC25A26, SLC25A3, SLC26A6, SLC2A11, SLC2A2, SLC35B1, SLC35C1, SLC35H1, SLC38A12, SLC48A1, SLC4A1, SLC4A2, SLC51A, SLC6A4, SLC8A3, SLC9D1, SLCO2A1, SLCO4A1, SMAD6, SMAP2, SMARCA4, SMCO4, SMIM7, SMPDL3B, SNAP29, SNCA, SNCB, SNRPA1, SNRPE, SNUPN, SNX12, SNX20, SOD1, SOX18, SOX9, SP1, SPACA9, SPECC1L, SPON1, SPRY2, SPTBN1, SPTSSB, SRC, SRF, SRGAP1, SRGAP3, SRL, SRRD, SRRM1, SS18, SSB, SSTR2, ST3GAL2, ST3GAL3, ST8SIA2, STAM2, STAT3, STIM1, STING1, STK10, STK11IP, STK17A, STK26, STK4, STMN1, STRA6, STRBP, STX10, STX8, SUMO1, SUMO3, SUPT5H, SYP, SYT12, TADA1, TAF11, TAF1B, TAF7, TAGLN, TARDBP, TBC1D14, TBC1D24, TBX4, TCF7, TCF7L2, TEAD1, TEC, TEF, TENM1, TERF1, TESC, TF, TFAP2A, TFCP2, TFEB, TFRC, TGFB1I1, TGFB3, TGFBI, TGS1, THADA, THOC3, THOC7, THRA, THRAP3, THY1, THYN1, TIMM13, TIMM17B, TIMM44, TIRAP, TLCD1, TLR4, TLX1, TMED3, TMEM121, TMEM17, TMEM183A, TMEM208, TMEM229B, TMEM60, TMX4, TNFRSF19, TNKS2, TNNC1, TNNC2, TNNI3K, TNNT2, TNS1, TOB1, TOMM6, TPD52L1, TPH1, TPM3, TRA2B, TRAF7, TRDMT1, TRIM28, TRIM55, TRIM8, TRPA1, TRPC4AP, TRPV4, TSC22D1, TSC22D4, TSN, TSPAN1, TSPAN8, TTBK1, TTC14, TUBB2B, TVP23B, TWIST2, TWSG1, TXNRD2, UBA52, UBAC1, UBAC2, UBAP1L, UBB, UBE2N, UBE3B, UBE4A, UBIAD1, UBL3, UBN1, UBQLN4, UBR7, UCHL1, UCK2, UCKL1, UGP2, UGT8, UMPS, UQCC5, UQCR11, USP1, USP28, USP48, VAMP3, VAV2, VAV3, VCF1, VCPIP1, VDAC2, VDR, VEZF1, VIT, VMA21, VPS16, VPS29, VPS53, VSIG1, VTN, WASHC1, WDR45B, WDR5B, WDR91, WIF1, WLS, WNT2B, WNT5B, WNT6, WRAP73, WWC1, XPO7, XRCC3, YIPF5, YPEL5, YWHAE, ZBTB14, ZBTB17, ZBTB7A, ZC3H11B, ZDHHC8, ZEB1, ZEB2, ZFP36L1, ZMAT5, ZNF326, ZNF706, ZNF800, ZP1, ZP2, ZPBP2
Column: MEC-34-e17788-s001.xlsx-Sheet1-SYMBOL

Genes (20): APEX1, CBFA2T3, CHMP2A, CLK2, GFRA2, HMGA1, IL1B, LOX, MACROH2A2, MAFB, MELK, MKRN3, NIBAN1, NR0B1, OR6B1, RAB9A, S100A1, SLC11A2, TNR, UBQLN4
Column: MEC-34-e17788-s003.xlsx-Suppl_Table_3-SYMBOL

Paper: PMC12717969
